Paper: PMC11335455
Source: Rummagene, which extracts columns of genes from supplementary tables. Genes are given as human symbols even where the study used another organism, and not in the table's order.

Column: v1.xml-Table_1-Gene
Genes (8): ACTC1, MYBPC3, MYH7, MYL2, MYL3, TNNI3, TNNT2, TPM1
